Paper: PMC6549167
Source: Rummagene, which extracts columns of genes from supplementary tables. Genes are given as human symbols even where the study used another organism, and not in the table's order.

Column: 41419_2019_1686_MOESM10_ESM.xlsx-Sheet1-Supplementary_Table_3c_Expression_of_stem_cell_markers_in_RMC_transcriptome
Caption: Supplementary Table 3c
Genes (50): NOG, SPARC, ZNF281, FZD9, FZD1, TST, RUNX2, PDGFRB, NES, TCF3, KLF5, CSF1, ANPEP, TBX3, MME, DCN, COL1A1, RIF1, FUT4, ITGB1, TGFB1, BGLAP, ERBB2, NT5E, NGFR, BCAP31, ENG, IGFBP3, GDF1, TUBB, BMP2, SPP1, FOXJ3, FN1, MCAM, PRDM1, KLF4, SP7, KLF2, TNFSF11, MYCN, SOX18, FGF2, BAP1, THY1, NACC1, SOX15, MYC, CHRD, DKK3

Column: 41419_2019_1686_MOESM8_ESM.xlsx-APC-Supplementary_Table_3a_Expression_of_stem_cell_markers_in_APC_transcriptome
Caption: retrieved from the annotated sequence datasets. Based on a list of known stem cell markers**3**  Supplementary Table 3a
Genes (50): COL1A1, SOX18, MCAM, FUT4, MYC, FZD1, BAP1, NACC1, RIF1, RUNX2, SCUBE3, ENG, MYCN, CSF1, TBX3, KLF2, GDF9, SP7, SPARC, FGF2, PDGFRB, SPP1, TCF3, DCN, SOX15, KLF4, BMP2, TNFSF11, ANPEP, FZD9, GDF1, FN1, ITGB1, THY1, IGFBP3, NES, NGFR, MME, ERBB2, PRDM1, KLF5, BCAP31, FOXJ3, NT5E, CHRD, ZNF281, TGFB1, TST, DKK3, TUBB

Column: 41419_2019_1686_MOESM9_ESM.xlsx-Sheet1-Supplementary_Table_3b_Expression_of_stem_cell_markers_in_PPC_transcriptome
Caption: Supplementary Table 3b
Genes (50): KLF2, NGFR, MYC, CHRD, RUNX2, SOX18, COL1A1, SOX15, DCN, CSF1, SPP1, NOG, IGFBP3, TNFSF11, MME, FGF2, TST, ZNF281, PRDM1, GDF9, FN1, PDGFRB, THY1, DKK3, ITGB1, FZD9, SP7, ANPEP, SPARC, GDF1, TUBB, MYCN, ERBB2, TBX3, SCUBE3, KLF5, TGFB1, FZD1, FOXJ3, TCF3, MCAM, NT5E, RIF1, KLF4, BCAP31, FUT4, NES, ENG, BMP2, BAP1
